Paper: PMC5723286
Gene lists read by software from the paper's tables and supplementary files (Rummagene). Names were converted to human gene symbols, whatever the organism studied; row order is not kept.

Column: fcell-05-00103.nxml--Unnamed_0
Caption: similar to other types of dental-derived MSCs such as DPSCs, DFPCs, and PDLSCs (Table **1**)  Comparative analysis of the expression of MSC-surface markers in four cell types of dental-derived MSCsCD13CD29CD44CD73CD45CD90CD105CD146
Genes (7): MCAM, CD44, PTPRC, THY1, ANPEP, NT5E, ITGB1
